Paper: PMC10117998
Source: Rummagene, which extracts columns of genes from supplementary tables. Genes are given as human symbols even where the study used another organism, and not in the table's order.

Column: NIHMS1887308-supplement-6.xlsx-Sheet1-Unnamed_1
Caption: cells in each subset were identified by labeling with CH848 10.17 SOSIP_DT.E169K-VB515 (Figure 6A; **Table S5**)
Genes (14): ICOS TNFRSF4 CD8A CD27 CD14 CXCR5 CD38 CD69 CCR6 CD4 CCR7 TNFRSF9 CXCR3 CR2

Column: NIHMS1887308-supplement-8.xlsx-All_Cells-Gene
Caption: groups of RMs had varied frequencies of the ten immune cell subsets (Figure 7D; **Table S6**)
Genes (403): SMAP2 B2M IDO1 CD37 PPP1CA RNASET2 COTL1 PAIP2 SERPINB1 YBX1 CD52 SH3BP5 CD69 PLAC8 CFD TALDO1 NDUFV2 SLC29A1 TNIP2 ARF1 PRDX6 KLF13 CD74 HSPA8 RPL8 SEC14L1 TUBB2B KRAS DBI KLF3 FXYD5 TLN1 TPI1 CDC42SE2 FCN1 RPL36AL CIMAP1B UBE2L6 TAPBP SPI1 GABARAP COX6B1 ADGRE5 RSRP1 NUAK2 MYL12B VSIR ADIPOR1 DUSP6 RPS4Y2 NDUFB7 PSMB10 CD79A HNRNPL CCNI IL1B TUT4 CAMP RPL19 COX5B CNN2 MAFB MT-ND5 PCBP1 STAT1 SLC25A3 EIF3F PMAIP1 DUSP1 METRNL MGST3 SEC62 GSTP1 RNPEPL1 TMBIM6 CHCHD2 PPM1J RPS16 PRELID1 RPS9 KLF2 MRPL23 G0S2 PRRC2C BST2 PLD4 TNFRSF1B LYZ FUOM PRP4K RGS1 P2RY8 SFRP5 PPDPF IDH2 PSMA2 PYCARD ARHGEF1 PSMB9 DUSP2 PLIN2 UQCRC1 TNFSF13B TLE2 PTPRC GLUL MT-CO1 SH3BGRL ERP29 AIF1 SLC25A37 CDKN1A H2AZ1 CTSZ RPS15 MRPS12 SERP1 EMP3 LAPTM5 CAPG PSENEN MYO1G RDH5 NFIL3 VASP COX4I1 S100A10 ANXA1 VIM ANXA2 SELL MX1 OSBPL11 HACD4 MIF OGT PILRA RPS3A TSC22D3 GALNS SCARB2 FTL GAPDH FCER1G LST1 EPSTI1 PSME2 RPL3 MT2A CASP1 SAMHD1 PRDX5 SYK GBP3 H1-4 SREK1 S100A4 MSN RAB5A COPRS SELPLG TRAPPC5 CD163 PKN2 IFI27L2 DENND4A EEF1A1 MPEG1 MMD CHD3 CD81 TOX ZFP36L2 CSNK2B MICOS13 APOBEC3A NDUFB9 FERMT3 TIMP1 HSP90AA1 GRN H1-10 PARP6 CLIC1 SLC11A1 GNB2 SERTAD1 TPM3 SAT1 RBM38 CORO1A AGTRAP DUSP5 CARD19 LYN SP100 CD3E FLNA ID2 BCL2A1 LFNG PRR13 ITGB2 GPX4 GCC2 TBC1D10B PLAAT4 UBA52 RPL10A AP1S2 RPL28 TAF1D TRA2B PSMB1 JUNB CTDNEP1 RPS14 NHERF1 ISG15 LAMTOR4 PFKL PTP4A2 GNG5 EIF3H IRF7 CTSD PGK1 ATP5MC3 RPL35 IL10RA CD83 CXCR4 NDUFS7 ZNF703 CTSS CTSA PLEK PABPC1 WBP2 S100A9 ENO1 MBD3 RAP2B OGA EML4 RAC2 ZRANB2 LGALS3 NR4A1 IFI6 EZR FGR ANXA4 CD3D MT-CYB DDIT4 ARPC3 PGLS EIF3L BNIP3L RPS18 CYCS LENG8 BCAP31 ANXA5 RPL10 RNASE6 ITGAX ZYX MYL6 EEF2 GPX1 RNF213 LAT2 SHISA5 JUN NDUFA2 MT-ND4 BTF3 TCIRG1 LSM10 LGALS3BP CAPN2 MAP3K8 RBBP6 CFP ETS2 ISG20 RRAS DYNLRB1 MT1E H2AZ2 GLIPR2 C5AR1 CCR7 CALM3 MRPL41 CNBP RPS4Y1 NDUFB8 CCL5 NUDT3 PSAP LAMTOR2 TINF2 PFN1 STAC3 TSPO PLBD1 CD14 S100A8 TNFSF12 IFI27 PUM2 WDR13 TWF2 ITM2B CD79B SQSTM1 SLC2A3 RPIA RACK1 PSMB8 RAP1B CEBPB G6PD CD9 ZC3H10 ABHD17A MX2 RPS11 RPL6 RPL18 GCN1 EGR1 SOD2 FOS AP2M1 HNRNPA1 S100A6 RPL12 CALR PSMB6 RHOB RPSA FBXW5 GMFG HCK SCN2A BAX NDUFB2 CNPY3 EIF3K IRF1 CAPZB RPS5 TAGLN2 TENT5C LDHA CST3 ACAD10 TMSB10 SRGN TMEM50A PPIB CSTB CYBA FOSL2 CLEC2B H2AC6 VCAN CSTA EVI2B ATP6V1G1 CD63 VMO1 MT-ND4L CAP1 DDX17 LSP1 IFI30 AP2S1 GPSM3 FGD2 DDIT3 SERPINA1 KLF4 RGS19 STYXL1 RPL37A OAZ1 RNF130 NCF2 HERC5 ATG12 KLF6 CREG1 NPC2 SLC25A6 THBS1 FCGR2B SOCS3 CFL1

Column: NIHMS1887308-supplement-8.xlsx-B_cells-Gene
Caption: groups of RMs had varied frequencies of the ten immune cell subsets (Figure 7D; **Table S6**)
Genes (313): SHISA5 CHMP6 ITGAX MT-CO1 RAC2 KLF10 CTSZ MT-ATP8 MKNK2 MRPS12 RASSF4 IRF4 SEMA4B RGS1 RPL18 ZNF703 LUC7L3 ZBTB32 DUSP5 TMSB10 EIF5 MT-ND6 MT-ND4L NINJ1 H1-4 MYADM TLE1 VIM ARF4 LYN CNN2 ASRGL1 MRPL41 TWF2 BTG1 FDX1 APH1A THUMPD1 PLEKHJ1 SLC25A3 AP1M1 PPP1R15A CDK2AP2 CSTB B3GNT2 CD83 CRIP1 GCN1 SYK TAPBP MT-ND4 COTL1 PUM2 GNA13 DUSP1 EZR S100A10 RPL10A PPP1CA FGD2 LITAF S100A4 PYHIN1 PRELID1 RNPEPL1 RNF213 RGS19 RGS2 SLC11A1 PRR5 NRGN TUBB2B ACTB ARL5B WDR13 CTSS CCNI SEC62 RPS4Y1 ST3GAL1 RPS3A AHNAK CCNG1 SERTAD3 MICOS13 TLE2 CHP1 ATG12 AFF4 TESC SSH2 PRR13 B2M RPSA IFI6 EHBP1L1 CYBA CD79A DBI ELK3 RPS14 EEF1A1 PAK2 IRF1 ZFC3H1 CD37 CXCR4 ANXA1 ISG20 SAT1 TALDO1 SMAP2 PAX5 PSMB9 BID KLF6 PSME2 NFKBIB FLNA H1-10 HCK ERP29 NIBAN3 TNFAIP3 AP2M1 SYNGR2 ZRANB2 PLAAT4 RPS5 DPH3 PYCARD JUND FTH1 ELF1 MX2 BRI3 S100A6 NFKB1 CIB1 KLF2 INSIG1 SLC25A6 SPI1 HSPA8 COPRS PIM3 JUN CR1 ZFP36 RPL10 ZC3H10 YBX1 TENT5C STYXL1 NCLN LAMTOR2 CAPG PTPRCAP GAPT PPM1J GPSM3 RPL37A PRCP CDC25B PSMB8 ARF1 RIN3 PFKL TREML2 RPL9 VAMP8 IRF9 LAT2 MAML2 TAGLN2 SLC2A3 PCBP1 IDH2 OAZ1 BTF3 IL10RA NME3 TAMALIN DEDD2 MX1 STMN3 TBC1D10C ABHD17A FBXW5 GNB2 TMEM147 DPH2 LSM10 FTL MT-ND5 RBM38 NUAK2 SERTAD1 BCL2A1 UBXN1 PMVK PLEKHM2 PLAC8 RHOB PADI2 IFI27L2 CD1C PLD4 MT-CYB UTY STT3B SCAMP4 CD81 TSPAN33 SNN ANXA4 PNOC RPS4Y2 TMEM131 RAB31 LMNA LY86 POU2F2 KLF13 GPR183 MT-CO3 SORBS3 RPL6 TINF2 RABAC1 FOS BIRC3 CD69 IFI30 GADD45B H1-2 IFI27 CYB561A3 CAPZB SLC38A2 FUOM KMT2E FOSB MAN1A1 SSU72 MGAT4A EEF2 LDB2 GRAMD4 CTDNEP1 PRDX6 KIAA0040 HNRNPH1 PPDPF ADAP1 PTP4A2 STOML2 DENND4A PRKCB NFKBIA RPL19 EIF3F SRGN EVI2B EIF4G2 PPIB SOCS1 CCR7 RNASEH2B TKT BNIP3L PSMB7 ANXA2 RPS29 CHCHD2 LAPTM5 CYB5R3 PEBP1 TMEM219 COMT RPS9 LDHA NDUFB2 CALY MYO1G CDKN1A GPX4 EIF2AK3 FLI1 ADARB1 CORO1B RPL3 MSN CARD19 ESYT1 LTB SH3BGRL COX4I1 FGR NUDT3 RUBCNL RPL13A IFRD1 ITGB2 HNRNPA1 TCL1A LSP1 IQGAP2 EMP3 EIF3L CSK SPMIP1 RASGEF1B

Column: NIHMS1887308-supplement-8.xlsx-CD4_T_cells-Gene
Caption: groups of RMs had varied frequencies of the ten immune cell subsets (Figure 7D; **Table S6**)
Genes (251): TAF4B S100A4 BCL2A1 PSME2 EEF1A1 OTUD5 RGS1 FXYD5 UBB SPCS1 SLC9A9 PSMB1 LUC7L3 PSMB9 RBBP6 TIGAR RPS4X EIF3H IFI6 PLAAT4 TAPBP MT-ND4L RAP1B RIPOR2 TALDO1 TPT1 RPL13A CRIP1 PSMA2 COX4I1 RPL10 RPL6 PRR13 GALNS RPL12 EMP3 NFKB1 HPCAL1 PFKL JUNB H2AZ1 PSME1 ATP5F1A CD3E PPP1CA RPS2 PECAM1 ANXA1 EEF2 MAGEH1 HINT1 TAGAP ZC3H12A RNF213 ISG15 NME3 PSMB8 KLF2 RPS11 CNN2 TKT SLC30A7 FAM241A NABP1 CALR NR4A1 CDC42SE2 EIF3K NCLN S1PR1 CXCR4 BTF3 NINJ1 RPL28 SSH2 IFI27 RPIA TAGLN2 JUN CLINT1 NXPE3 HSPA8 CD74 LAPTM5 SHISA5 RPSA ITGB7 SOCS3 RPL37A H1-4 MMD H1-10 TCF7 NR1H2 RPS12 PPIB PCED1B FTH1 CNBP IFRD1 ZC3HAV1 PRDX6 RPS7 RPS14 KDM6B NUDT3 LTB SP100 MT-ND5 GABARAPL2 RPS9 SLC25A6 HNRNPL ITK KRAS PABPC1 ITM2A NDUFV2 GAPDH YBX1 SRSF5 HNRNPUL1 KLF6 ADGRE5 MT-ATP6 COX7C EIF3F IPCEF1 RPS4Y2 RPL35 LGALS3BP BHLHE40 ISG20 DNTTIP2 LIMD2 CA6 PLAC8 CD3D ATP5MC3 SELL JTB PLAAT3 MX1 ENO1 RPL8 ITGB1 DUSP1 ID2 RPS18 IL10RA SOCS1 RPS5 SOD1 PTP4A1 TUBB2B PAIP2 APOL6 SMDT1 TESC RPS4Y1 RPL24 RAB5A CCR7 VPS37B ANKRD44 CD7 RPL9 GADD45B RPL18 RPL7A SLC25A4 NDUFB9 GPX4 EEF1G SLC2A3 PIM2 RPL19 COPRS MIF INSIG1 TMEM147 SYTL3 PIM3 RFLNB DSE ADD3 MT-CO2 GPR183 OAZ1 OGA CD48 RACK1 RPL5 CYTIP GCN1 RSRP1 CD247 STYXL1 AHNAK UBA52 ATP6V1G1 B2M GIMAP7 MT-CO1 PCGF5 CD81 CAPG PCBP1 NFKBIA SLC7A5 IRF1 CCNI STAT1 WDR13 CDC25B RPS3A RPL36AL RPS15 GPSM3 HSP90AA1 CD69 SLC29A1 GSTP1 SAT1 SELPLG DUSP2 DDIT4 ADSL RPL3 CYB5A TENT5C ARF1 FOS FBXW5 UBE2L6 TSC22D3 RPL10A HNRNPC EZR SREK1 ZRANB2 CYCS VSIR EIF3L PRDX5 TMUB1 P2RY8 SFRP5 NRIP1 HNRNPA1 PDE3B

Column: NIHMS1887308-supplement-8.xlsx-CD8_T_cells-Gene
Caption: groups of RMs had varied frequencies of the ten immune cell subsets (Figure 7D; **Table S6**)
Genes (288): BCL2A1 RPS7 PNISR RPL24 DRAP1 RPL18 YJEFN3 EZR SLC7A5 BCAP31 TOMM20 CAPZB NFKB1 EIF3K HNRNPL PSMB9 LIMD2 TAGAP NFKBIA BST2 GSTP1 RPL10 CD8A CCR7 PSME2 RPL28 GCN1 H1-4 IFI6 HNRNPA1 NR1H2 CHD3 CYTIP TMEM147 ATP5F1B NINJ1 CNN2 LENG8 RPS14 RPL12 ANXA1 GALNS SNRPB RPS4X COX4I1 RPL13A H1-10 SSBP4 CD81 SYTL3 RELB NDUFB8 SELPLG LDHA MT-ND3 SOCS1 GPR183 H2AZ1 CD3D MED30 PLAAT3 RPL3 MT-ATP8 FAU CD247 RPS18 TINF2 ATP5MC3 TAPBPL POLR2E EIF3F NUDT3 DNTTIP2 EIF3H RPS20 OGT TAGLN2 RBM38 PIM2 CHCHD2 SAT1 RACK1 PMAIP1 CALR RAB5A ARPC5L WDR13 MOB2 SLC25A6 TRA2B RPL8 CMTM3 ID2 ITM2A PSMB6 RBBP6 ARF1 GPSM3 PPDPF LAPTM5 RPSA GIMAP7 RTRAF PFN1 MYL6 INSIG1 ADGRE5 CCT3 RPL7A ZC3H12A OTUD5 GABARAPL2 BRD9 COX5B CD69 RNF126 MT-CO2 RSRP1 MED10 GADD45B CFL1 CDC25B TNFRSF10A ARID5A B2M SRSF5 PSME1 IKZF1 LTB PCGF5 RFLNB ATP6V1G1 CNBP H2AZ2 PSMA6 CYCS NR4A1 PSMA2 ISG20 S100A10 GABARAP LUC7L3 S1PR1 BHLHE40 CDC42SE2 HSPA8 HNRNPC DDIT4 RPS5 PRDX6 PPP1CA NHP2 ECHS1 SELL RGS1 PSMB1 GPX4 PPIB TWF2 IFI27 ANKRD44 KLF2 CYBA SMDT1 TUBB2B BTF3 SERPINA1 RPL9 EEF1G HNRNPUL1 MIF UBA52 PRR13 EEF1A1 OAZ1 ZRANB2 PLAC8 MICOS13 RHEB RPS11 NME3 RPS2 RPL36AL CAPG UBE2L6 MRPL23 SUCLG2 NDUFB9 NKG7 RPS27A STYXL1 TENT5C RPS4Y1 NRIP1 KTN1 DSE ADSL KDM6B STAT1 MT-ATP6 NPM1 IFI27L2 CSRNP1 RPL6 YBX1 DYNLRB1 PABPC1 JUN ITK GAPDH RAP1B SREK1 FOS TMUB1 DDX17 RPS9 GZMM VIM DUSP2 CD48 DOCK10 SBNO2 ANKZF1 RPIA EEF1B2 MT-CO1 CTSW COPRS RPS6 SHISA5 CD7 PLP2 RSL24D1 RAC2 SMAP2 MYL12B CD3E PAIP2 EFHD2 SFRP5 SLC2A3 VPS13C HSP90AA1 ENO1 RPL19 P2RY8 TPI1 PLAAT4 RPS15 TPT1 RPS3A SOX4 UBB SRGN TNFRSF1B TSC22D3 EEF2 JTB PGK1 EMP3 TRMT112 SP100 ATP5F1C IL7R SOCS3 S100A6 NXPE3 CD74 NHERF1 KLF6 NDUFV2 PSMB8 RPL37A SLC29A1 RPS12 RPS4Y2 CD63 MMD VSIR KRAS CST7 TAF4B CA6 RPL10A PTPRCAP DUSP1 IRF1 RIPOR2

Column: NIHMS1887308-supplement-8.xlsx-CD8_CD11c_T_cells-Gene
Caption: groups of RMs had varied frequencies of the ten immune cell subsets (Figure 7D; **Table S6**)
Genes (428): BST2 SQSTM1 AP2S1 NDUFB2 PAIP2 NKG7 RPS6 RPL8 MYO1G OAZ1 EIF3K HNRNPA1 ANXA6 PRR5 SNTB1 ARF1 MT-ND4 SH2D2A JUN CIB1 CST7 HSPA8 KRAS WDR13 ZYX CEMIP2 CORO1A ATP5MC3 PLP2 HIKESHI RAC2 PSMB3 RPL18 ABHD17A UBE2L6 CCT3 RNF126 IL10RA MDH2 TMSB10 HOPX HNRNPL ARID5A WAS PTPN22 RPL24 MYL12B SH3BP1 ATP6V1G1 PSENEN GMFG FOS GLIPR1L2 STAT1 TMUB1 SH3BGRL SEPTIN7 PTTG1IP ECHS1 WDR1 CDC42SE2 CDK2AP2 POLE4 TPI1 ENO1 TENT5C POMP TMEM123 RAP1GAP2 CD63 CD52 GZMA CTDNEP1 ARHGDIB RPL3 RPS3A EZR VIM DRAP1 HSP90AA1 IRF9 ERH LAMTOR2 ARPC3 COX7C NCOR2 CYCS RDH5 RPS5 ZC3HAV1 ADGRE5 NDUFS7 RPS9 SELENOH RPL37A ELOA PMAIP1 PSMC5 SERPINA1 LGALS3BP CD3E RNPEPL1 EEF1G MT-CO1 CD151 MT-CYB TRA2A DYNLRB1 SAMHD1 ANXA2 MYH9 RNF5 AP2M1 LFNG HYI GPSM3 PRRC2C COTL1 ATP5MC2 H1-10 DUSP5 TNFRSF10A KLRD1 GZMK TRMT112 PGLS TMBIM6 TSC22D3 DBI MICOS13 RAB5A PHB1 SOCS1 NDUFB9 LAMTOR4 COX6B1 CAPN2 OSTF1 FLNA MRPL51 SNRPB HCST PLSCR3 COX4I1 SERTAD1 JTB RPS4Y1 RPL10A RAP1A DDX17 SURF1 IFI27 YWHAB LSP1 NCLN SOD1 SAT1 BCAP31 CHCHD2 MSN RPS11 CIAO2B ATP5F1C GCN1 RPL12 EIF3I UBE2I COX5B SP100 CD247 PPM1J ABRACL TNIP2 RPS7 MT-ND4L ISG15 GZMM EIF6 CCDC85B CALR HNRNPUL1 SLC25A10 TMEM14B SERPINB9 ISG20 TYROBP MRPL41 RPL10 TNFRSF1B MMD BTG1 IL2RG RPL19 TINF2 SNRPN GSTP1 CDC25B NHERF1 CAPZB IFI27L2 PLAAT4 RPS18 S100A10 PSMB9 DAZAP1 ITGB2 SLC29A1 ATP2B4 WBP2 GNB2 ZC3H10 ZNF428 ACTG1 PKN2 PABPC1 CD3D PFN1 ANXA11 CAP1 SREK1 PSMB6 PRR13 CTSD PSMB1 SSU72 IDH2 CSK QDPR RGS1 TPT1 STYXL1 CTSA BAX EIF3H PRP4K LCK LCP1 TPM3 BTF3 PSMA6 PLEKHG3 PYCARD CD37 SLAMF6 SSBP4 FBXW5 MYL6 TPST2 MFNG POLD4 STMN3 NDUFB10 RPS6KA1 VOPP1 EEF2 ITM2B SFT2D1 TWF2 GSTK1 RTRAF RFC1 NDUFB8 TPP1 FCRL6 MRPL23 TRAPPC5 RPL35A FAM89B ATG12 TUBB2B JUND MIF PCBP1 FHIP2A RPL13A CD3G CYTIP REXO2 PPP1R18 RPL15 RACK1 FKBP1A GLIPR2 ICAM2 PSMB8 BCL2A1 TSPAN2 MEA1 RPL5 TIGAR RHEB RPL9 CD96 TSC22D4 RAP1B UCP2 SSNA1 TMEM50A SLC11A1 ITGA4 STUB1 FAU PRDX5 DENND4A GPX4 STIP1 RBBP6 ARHGDIA TAPBPL EIF3F IFNG CAPG SELPLG RPL36AL AIM2 KLF2 SELL RPSA SNRPD3 SUMO3 CDC34 EEF1B2 LSM7 DPH2 LRPAP1 DDOST CCL5 RIPOR2 CD48 S100A4 GABARAPL2 CYBA CLK1 MT-ND5 DDX3Y CLEC2B AP1S2 NME2 PDLIM2 IRF1 APOBEC3D PLAAT3 DCXR RPL4 CCNI TESC PTPRCAP STOML2 YBX1 PCED1B CLIC1 PRDX6 SYTL3 RPS12 EDF1 P2RY8 LDHA RPS14 RNF167 SKAP1 TUT4 CMTM3 ACTB CFL1 CD8A EIF3L GTF3C6 TIGIT PARP6 RPS13 MAST3 RPS2 PRELID1 CCL4L1 FOSL2 NUCB2 ANAPC11 CNN2 RPS4X MT-CO2 NHP2 PPP1CA NDUFV2 ITGB7 SRI PSME2 SPN MT-ATP6 UQCRC1 CXCR4 H2AZ2 MACF1 CD81 PRDM1 ITGAL PRF1 MOB2 SOCS3 IFI6 RPL6 PHPT1 GIMAP8 RPS3 TALDO1 TBX21 EEF1A1 EMP3 GALNS SLC25A6 PSMA2 MRPS12 PECAM1 RPL7A DUSP2 SLC25A4 VASP MGST3 SMAP2 BIN2 ETFB CD69 NR4A1 MT-ND6 PTP4A1 RPIA ID2 RPS4Y2 NUDT3

Column: NIHMS1887308-supplement-8.xlsx-Monocytes-Gene
Caption: groups of RMs had varied frequencies of the ten immune cell subsets (Figure 7D; **Table S6**)
Genes (392): ARL2 TXNIP CD63 GSTK1 ID2 TMEM179B ISG20 CD9 MT-ND3 TWF2 DHX9 PLAC8 TSC22D4 RPS7 HSPA8 DDX54 PILRA EEF1A1 IER3 CACYBP RNASE6 PITPNA DUSP5 MT1E CCL3 OAZ1 RDH5 SLC25A6 FCN1 TAGLN2 UBALD2 MEF2C TPD52L2 RHOU TNFSF13B BACH1 IFI44L SLC25A3 SAMHD1 GPR183 SERPINB1 PYCARD KCTD5 DEDD2 GPSM3 SQSTM1 ATP5F1E APOL6 BRI3 PDCD5 PNISR TREM1 NDUFAF3 MAP3K8 SDC2 NAMPT CALM3 RPS9 TNIP1 MGST3 RNF167 STX11 EGR1 FN1 GMFG NDUFB8 IFI27L2 G6PD LAGE3 SOCS3 NUFIP2 INSIG1 HNRNPH1 SFPQ RNF114 TMSB10 PARK7 AHNAK LGALS3BP RER1 SLC39A8 VEGFA CXCL3 RILPL2 SRSF4 HACD4 TAF10 ANXA1 NPC2 WTAP AZU1 BCL2A1 IFNGR2 CITED4 CFL1 FIBP GLIPR2 MTCH2 PSMB1 ITCH TINF2 TREML2 PRP4K CD81 SPHK1 PRDX5 CPPED1 PTX3 SERPINB2 HMOX1 ACTB MT-ND4 PSTPIP2 MS4A6A TALDO1 ARHGDIB GPX1 CNIH4 SAMSN1 STK17A GABARAPL2 TUBB2B CDA CD274 RPL37A ENO1 SIGLEC6 RPL38 SHISA5 PLIN2 CKS2 ACAD10 GADD45B RRBP1 FCGR1A FAM89B NDUFS7 APBB3 COTL1 ZC3H7A HSP90AA1 ARF4 CHST11 NR4A3 S100A9 FCGR2B LAMTOR4 RASGEF1B CYBA SPCS3 IL10RA HSBP1 PCGF5 PSMB9 GRN ELL2 CBR1 LIMK2 FOXO3 CD68 ALDH1A1 ZNF644 HNRNPU CAPG MRPS12 ISG15 PUM2 CTNNB1 LAPTM5 SUB1 RNF13 DNPEP SLC25A43 DBI IDO1 CTSZ CD14 SH3BGRL BTF3 CLEC2B CIAO2B PSMB7 TMBIM6 SPATS2L FCER1G EIF3A SOD2 ZNF706 S100A2 COXFA4L3 PGAM1 SIGLEC1 RBM39 MARCKSL1 IL1RN MT-ND2 BCLAF1 LAMP1 CTSH CEBPD OAS1 MYH9 PTPRE TNIP2 IRF7 RTRAF CREG1 OAS3 SFT2D1 DYNLL1 ZBTB43 SON DDX17 COX6B1 SELL NCF4 CCDC69 H1-10 LBR KLF9 CSTB CTSB NCOA3 RPL10 RHEB PPIB GSTP1 TMEM167A PLAUR SLC43A3 LILRA5 LYN METRNL BST2 ATP5PO TSPO JUNB DNM1 YEATS2 TLN1 RAB7A PSMB10 TRA2A RAC2 SLC25A37 KMT2C APOBEC3D FOXN2 DHX58 EZR SCN2A VIM LYZ OSM RPS4Y1 NDUFA2 MRPL23 ACAP2 KLF2 XAF1 DRAP1 SDCBP G0S2 SERPINA1 HNRNPF EPSTI1 OLFM1 GUCY1B1 TNFSF12 PNN FUOM PRRC2C MPEG1 LRRC25 HNRNPA1 RASSF4 NCF2 ANG RPS8 UPF2 GSDMD OAS2 ANAPC11 MYL6 RPL15 YBX1 H2AJ ZNF703 ZC3H10 H2AC20 AGTRAP PSMB8 ZNF207 IFI44 ATP6V0D1 AREG NKTR PPP1CA NDUFV2 SLC31A2 RSRC2 APOL2 NAGA FGR BLVRB GLUL ADAM19 IFI6 ARL6IP4 MX1 PLP2 SLC2A3 TPM4 FKBP1A NDUFC2 ARF6 METTL21A AIM2 CXCL8 IFI27 RAB2A AIF1 SF1 PHIP STAC3 NR4A1 RAMP2 PSENEN CNPY3 CHCHD2 RBM25 OGA SYN1 CALR COX7B RNF213 CYP3A5 PLAAT4 MYL12B DYSF MRPL41 ZYX PLBD1 PER1 PRR13 SREK1 MRPL53 SERP1 JUN UBE2L6 S100A8 IGFBP4 MYO9B SRRM2 MIF P4HB FOSL2 UBE2S LRP1 TYROBP RHOG PGK1 HERC5 SAT1 GAPDH KLF4 IFIT1 CX3CR1 TAX1BP3 IGSF6 RGS19 ATP6V0E1 DPH2 RPS5 PSME2 TPI1 CD47 C5AR1 TUT7 CDKN1A APOBEC3A MTSS2 MX2 HIP1 TIMP1 COX5B S100P PFN1 CREBRF CARD19 CHMP2A FCHO2

Column: NIHMS1887308-supplement-8.xlsx-NK_cells-Gene
Caption: groups of RMs had varied frequencies of the ten immune cell subsets (Figure 7D; **Table S6**)
Genes (383): MT-CO1 RPSA ANXA2 EIF3L RPS29 FGFBP2 CRTAM LFNG RPS7 TMEM50A RPS2 EZR RPL4 PFKL ENO1 ATP5MC2 CAPN2 ACTB SNF8 FTH1 DDX17 GADD45B RPS11 RPS5 COX4I1 ACTG1 SELENOH SLC29A1 STUB1 PHB1 S100A10 GTF3C1 EFHD2 CCDC85B CDC37 PTPN6 ZBTB38 CFL1 CD63 KIR2DL4 BHLHE40 ATP5MC3 HNRNPL RBM38 THY1 RPL8 RPL10 CD247 NDUFB2 SETBP1 EIF4A2 MT-ATP8 FGR MT-ND3 PSMA6 TPI1 LSP1 DELE1 BCL2A1 PFDN5 MT-CO2 EML4 CD8A SELPLG ADGRE5 POLE4 RNPEPL1 EPSTI1 STX3 BTF3 KLRD1 SSR4 DYNLRB1 SRP14 TUBB2B VIM SH3BP1 TYROBP EEF1G RPL3 RPL22L1 CALR PFN1 TRIR YBX1 FKBP1A TPT1 NME2 NDUFS8 GSTK1 LAPTM4A TNIP2 HNRNPA0 PPP1R18 IRF9 HSPH1 ARL5A PLAAT4 RTRAF COTL1 FAU CCL3 PRF1 METRNL AP2M1 PSTPIP1 RPL37A ANAPC11 SSR2 TRAM1 CAPZB RPL6 POLD4 WAS KRAS SUB1 RABL6 SMAP2 ERH APOBEC3D LAT2 IRF1 RNASEH2C RIN3 SLC25A6 NME3 PPP1CA GSDMD NDUFB7 TRIM22 TAPBPL TSPAN2 COX5A MYO1G HNRNPUL1 MAP1LC3A TAGLN2 RPS16 MYL12B GPSM3 SLC11A1 RPL35 EIF1B STX11 ADAP1 ITGB7 SIPA1 BCAP31 ID2 SH2D2A CD48 EMP3 ATP5PO GABARAPL2 ELF1 RPL15 TMSB10 CCT3 WDR13 IFI6 AFAP1L2 SNRPA1 MICOS13 PSMB1 NTAN1 PTPRCAP RPL18 RPS4Y1 LMO4 S100A4 HSPA8 NKG7 RNF213 LMNA RRP7A LCP1 NDUFB8 NR4A2 MAP3K8 SF3A1 MPC2 CD83 PPIG EIF3K APOBEC3H SPRY2 PLAAT3 HNRNPAB PDCD10 HERPUD1 GPX4 FAM107B NUCB2 DHX58 GNG5 MACF1 RPS14 IL2RG MKI67 GADD45A LAPTM5 ARHGAP30 HNRNPA1 RPS3 RAB24 TIGAR PSAP RPL7A PSMA2 ALYREF CAPG CASP3 RPL27 FLNA MT-CO3 RNF167 JTB ITGB2 EEF2 HSP90B1 RPS9 EIF3H MEA1 PSMB6 IFI27 CIB1 TMED10 TNFRSF1B MDH2 PSMD13 APOL6 SKP1 FUOM RPL19 RPS12 SNRPB PSMC5 SYNGR2 CCL4L1 CD3G EFCC1 NDUFV2 TRAPPC5 APOL2 CRTC3 UBE2S STMN1 FXYD5 SLC25A3 CMA1 PTTG1IP MRPL41 HK1 TUBB UBASH3B IFI27L2 OSTF1 PRELID1 ISG15 TBC1D10C ADGRG1 PARP6 DUSP5 CYBA RPL10A MRPL54 MYADM JPT1 RGCC BAX PFDN2 MYL6 SEC11C UBE2F SAT1 RRAD ITGAL PSMB9 POLR1D FIBP ANXA1 SRM DAD1 ADAM8 SEPTIN7 ATP5MG PRDX6 ETFB CORO1A TRPM7 ARF1 ITM2B SAP18 POLR2E MYO1E CNN2 RAP1B MSN NUDT1 TIMP1 RPS4Y2 GABARAP IRF7 RPS3A TPST2 CCL5 EEF1B2 CTSS MAPRE2 PPP1CC PSME2 LCK RAB5A DYNLL1 AP1S1 NHP2 B2M YWHAZ PEBP1 RPS18 TMEM219 RPL13A PRDX5 HSP90AA1 GALNS FAM89B IL10RA GCN1 NUDT3 RPL12 COX5B EEF1A1 LGALS3BP GSTP1 PSMB7 HPCAL1 SRI ITGAM CTSA COX7C FBXW5 PHF5A NDUFS7 SPCS1 RPL9 FKBP2 STAT1 DAZAP1 TXNIP HINT1 RAC2 UBA52 EIF3F HMGB2 FOSL2 ABHD17A TENT5C UBE2L6 ADGRE2 PTPN1 OAZ1 SP100 TMED9 RACK1 UFC1 ATP5F1C ZEB2 NPM1 SMDT1 LITAF ATP6V1G1 JUNB VASP ARPC5L PYCARD MX1 RASAL3 WDR1 NCR3 TBX21 ECHS1 TGFB1 RHEB
